Gene lists read by software from the paper's tables and supplementary files (Rummagene). Names were converted to human gene symbols, whatever the organism studied; row order is not kept.

Genes (36): BMP7, CTSZ, LEP, GDNF, SERPINA4, XRCC6, PSME3, C3, C1QBP, GRB2, CFB, AGXT2, ERBB3, SPOCK2, LCMT1, GSTM3, ADSL, PRKCA, PRTN3, METAP2, HLA-DMB, SFRP1, AKR1A1, COL1A2, SIRPA, LYZL4, GNS, LIN7B, PRR23A, PRKACA, PPIB, LHX8, ZNF622, FAM111A, AZU1, ALDOA
Column: Table_2.xlsx-Sheet1-dual_disease_co-expressed_genes_up
Caption: parts of the results were combined as the real dual disease co-expressed genes ( **Supplementary Table 2**)  Click here for additional data file

Genes (9): GSTM3, CTSZ, ERBB3, SPOCK2, SFRP1, HLA-DMB, PRKCA, ALDOA, C3
Column: Table_3.xlsx-Sheet1-UP
Caption: refined the results to obtain the cellular subpopulation to which the gene belongs ( **Supplementary Table 3**)  Click here for additional data file

Paper: PMC9911815
